Paper: PMC12107038
Gene lists read by software from the paper's tables and supplementary files (Rummagene). Names were converted to human gene symbols, whatever the organism studied; row order is not kept.

Column: euaf088_supplementary_data.docx-0-HCM-related_genes
Genes (11): ACADVL, ACTC1, ACTN2, AGL, ALPK3, ANKRD1, BAG3, CACNA1C, CALR3, CAV3, CPT2

Column: euaf088_supplementary_data.docx-0-HCM-related_genes_1
Genes (11): CSRP3, DES, ELAC2, FHL1, FLNC, GAA, GATA4, GLA, JPH2, KLF10, LAMP2

Column: euaf088_supplementary_data.docx-0-HCM-related_genes_2
Genes (11): LDB3, MTO1, MYBPC3, MYH6, MYH7, MYL2, MYL3, MYLK2, MYOM1, MYOZ2, MYPN

Column: euaf088_supplementary_data.docx-0-HCM-related_genes_3
Genes (11): NEXN, PDLIM3, PLN, PRKAG2, TCAP, TNNC1, TNNI3, TNNT2, TPM1, TTR, VCL

Column: euaf088_supplementary_data.docx-1-Additional_genes_tested
Genes (32): A2ML1, ABCA1, ABCC9, AKAP9, APOA5, BGN, CACNB2, CREB3L3, CYP27A1, DNAJC19, EIF2AK4, FBN1, FKTN, GCKR, HCN2, KCNH2, KCNJ5, LCAT, LIPA, MPL, MYLK3, MYOT, PCDH19, PKP2, PTPN11, SCARB1, SCN2B, SCN4B, SGCD, SMAD3, SYNE1, TGFB3

Column: euaf088_supplementary_data.docx-1-Additional_genes_tested_1
Genes (32): ABCG5, ACTA1, ALMS1, ANO5, APOB, BRAF, CALM1, CTF1, DEPDC5, EMD, ENG, FLNA, FOXE3, GPD1L, HCN4, KCNJ2, KCNJ8, LMF1, LZTR1, MYH11, MYO6, NF1, PRKG1, RAF1, SCN10A, SCN3B, SCN9A, SHOC2, SLC2A10, SMAD4, SYNE2, TGFBR1

Column: euaf088_supplementary_data.docx-1-Additional_genes_tested_2
Genes (30): ABCG8, ANGPTL3, APOC2, BGN, CALM2, CAPN3, CBL, CTNNA3, DOLK, EPHB4, FBN1, GATA5, GNB5, HTRA1, JUP, KCNK3, LIPC, LMNA, MYLK, NRAS, PITX2, PROC, RASA1, SCN1A, SCN4B, SLC22A5, SLC2A1, SMAD2, SMAD9, TGFBR2

Column: euaf088_supplementary_data.docx-1-Additional_genes_tested_3
Genes (32): ACTA2, APOC3, AQP1, BRAF, CALM3, COL3A1, CRYAB, CYP7A1, DSC2, EYA4, FLNA, GATAD1, GPD1, ILK, KCNA1, KCNQ1, LOX, LRP6, MAP2K2, NEBL, PLEKHM2, PLOD1, PROS1, RIT1, SCN2A, SLC25A4, SLC2A10, SNTA1, TBX4, TMEM43, TMEM70, TMPO

Column: euaf088_supplementary_data.docx-1-Additional_genes_tested_4
Genes (30): ATP13A3, CACNA1A, CAPN3, CASQ2, DMD, DSG2, DTNA, F2, GDF2, GNB5, HNRNPDL, KCNA5, KCND3, KCNQ2, LAMA4, LPL, LRRC10, MED12, NKX2-5, PNPLA2, PRDM16, PRRT2, RRAS, SCN5A, SMAD2, SOS1, TBX20, TBX5, TNNI3K, TRPM4

Column: euaf088_supplementary_data.docx-1-Additional_genes_tested_5
Genes (31): ABCA1, ANK2, BMPR2, CAV1, CDH2, COL3A1, DNAJC19, DSP, F5, FHL2, GJA5, GPD1, HRAS, KCNE1, KCNE3, KCNQ3, LDLR, MAT2A, MIB1, MRAS, NOTCH1, PPA2, RANGRF, RBM20, SAR1B, SCN8A, SOS2, TECRL, TMPO, TOR1AIP1, TRDN

Column: euaf088_supplementary_data.docx-1-Additional_genes_tested_6
Genes (31): ANO5, APOA1, CACNA2D2, CETP, CSTB, DMD, EFEMP2, EMD, FKRP, GATA6, GPIHBP1, HNRNPDL, KCNE2, KCNE5, KCNT1, KRAS, LDLRAP1, MFAP5, MTTP, MYL4, PCSK9, PPP1CB, RYR2, SCN1B, SDHA, SERPINC1, SPRED1, TGFB2, TRPM4, TTN, TXNRD2
